Gene lists read by software from the paper's tables and supplementary files (Rummagene). Names were converted to human gene symbols, whatever the organism studied; row order is not kept.

Genes (6): IL10 IL13 IL27 IL4 IL5 IL9
Column: ijms-25-08694.nxml-Table_4-Type_of_Cytokines

Paper: PMC11354682
